Paper: PMC5674160
Source: Rummagene, which extracts columns of genes from supplementary tables. Genes are given as human symbols even where the study used another organism, and not in the table's order.

Column: cr2017126x14.xlsx-Macrophage-Gene
Caption: Supplementary information, Table S2  Click here for additional data file
Genes (90): ABCA1, ABHD5, ADIPOQ, ADORA1, ADRB2, ALK, APOE, ARG1, CCL1, CCL22, CCL3, CCL5, CCR2, CCR5, CCR6, CCR7, CD163, CD200R1, CD209, CD36, CD40, CD68, CD69, CD80, CD86, CEBPB, CSF1, CXCL10, CXCL11, DLL1, EGLN3, EPAS1, FLT1, GBP1, GBP4, GBP7, HIF1A, HMOX1, HTR2B, IFNG, IGF1, IL10, IL10RA, IL12A, IL12B, IL13, IL13RA1, IL18, IL1B, IL1R1, IL1R2, IL1RAP, IL23A, IL27RA, IL33, IL33R, IL4, IL4R, IL6, IL6R, INHBA, IRF3, IRF4, IRF5, ITGA4, ITGAL, ITGB7, MIF, MRC1, MSR1, MUC1, MYC, NLRP3, NOS2, NR1H3, NR3C2, PFKFB3, PPARG, PTGES, PTGS2, SCARB1, SLAMF7, SOCS1, STAT1, STAT3, STAT6, TGM2, THBS1, TLR4, TNF

Column: cr2017126x14.xlsx-Browning-Gene
Caption: Supplementary information, Table S2  Click here for additional data file
Genes (43): ADRB3, ATP5F1A, CIDEA, CITED1, COX4I1, COX5B, COX6A1, COX7C, COX8A, CYP26B1, CYP4B1, DIO2, EBF2, HSPB7, HSPH1, ID3, KCNK3, KTN1, LIFR, MTUS1, NDRG2, NDUFB8, NDUFS1, NDUFS2, PDGFRA, PDGFRB, PDK4, PPARGC1A, PPARGC1B, PRDM16, REEP6, SDHA, SDHB, SPTLC3, TBX1, TGOLN2, TMEM26, TNFRSF21, TNFRSF9, TRIM67, UCP1, UQCRC2, UQCRH
